Paper: PMC2837560
Gene lists read by software from the paper's tables and supplementary files (Rummagene). Names were converted to human gene symbols, whatever the organism studied; row order is not kept.

Column: 6605515x2.xls-Upregulated-Gene_Symbol
Caption: Click here for additional data file
Genes (737): LIMA1 TRIM45 SORBS1 RFC5 FUS TOP2A APOBEC3B CENPU TRIP13 SCD5 CREB3L4 PDZRN3 TPM3 STAP2 KIF3C PLK4 HOXA2 FOXJ1 ANXA11 MXD4 CDCA2 SMC4 CDC42EP4 PHF19 PLK1 GPC4 HMGB3 CHN2 RAMP1 MKI67 ITPR2 BTD ETV1 CLDN2 ID2 G2E3 SOX4 MIA TNS4 MSH6 KNTC1 SOCS3 TP53I3 CLIC5 NUSAP1 CHD6 BIRC5 NYNRIN RIPK4 MYBL2 CHTF18 RMI2 SYNRG KIF22 GABRP FAM222A STMN1 MED31 NR2F1 FEN1 PCIF1 IL4R SIK2 NREP USP49 PGM2L1 AKAP12 NES TEAD2 ARID5B DDIAS TYMS CDC25C TCF19 BRIP1 NDRG2 SHMT1 TACC3 FAM241B PTGER2 CA9 SELENOW CLU PMEPA1 RPS15A HOXA11 RGS2 ANKRD37 KNL1 DNALI1 MCM2 SOD3 FAM174B ARHGEF19 PROM1 COL1A1 DPYSL2 RAD54L DPEP1 TOMM40L RTN2 HTATSF1 ACVR1B ERCC6L NEK2 RBFOX2 TTK CGNL1 STARD13 FARP1 ACAT2 KANK2 PIN4 RAB26 PTTG1 SLF1 ITPRID2 CIP2A MYO10 BARD1 PBX3 MYB MRE11 MEX3A ZNF440 MAML2 HABP2 GAS2L3 SMARCA4 DDB2 SERPINA1 SPATA33 MID1 HMGN5 C1orf159 LGALS1 S100A10 FIGNL1 DUT SUV39H2 FOLR1 SKP2 RGCC SIGLEC15 KIFC1 SORL1 CNTRL CDCA5 GNAI1 MTPAP TM4SF1 TPPP3 CENPM PCNA SLC6A6 ABCA1 CIT HMGB1 LMNB2 PIP4K2B SLC12A2 MRPS14 CCDC15 MFAP2 RAD51 LPAR6 CCNF RECQL CDC42 DTL DDAH1 DYRK1B RHNO1 FGFR2 CRACD RFC3 UHRF1 NRGN UCK1 ZNF586 KIF4A GINS1 API5 PBLD ANLN MUC13 COMMD4 NEMP1 DUSP10 PSMD11 TMEM98 SAE1 FAM111A ESPL1 SRSF3 WEE1 CTNNA1 GPX3 FBXO9 ASRGL1 MFGE8 PARPBP ATAD2 WIPI2 SPINK5 TNFRSF11A CDKN3 NCAPD2 GGT7 FILIP1L MCUB WNK4 ASF1B MAD2L1 EDN1 MASTL ATF3 TGFBR3 TPX2 AURKA CDCA8 ZNF792 E2F8 YPEL1 SGO2 SELENOH RPA3 TFF3 RANBP1 HNMT BRCA2 ZC4H2 EPB41L2 ZC3HAV1 FN1 PTK7 FCGRT RNASEH2A DUSP1 PLCL2 NMB SPRY2 LXN NBL1 HES1 FANCI HES6 MTFR2 IRX5 WRNIP1 PIK3AP1 MSI2 CENPH RMI1 TIPE1 AQP3 CTNNAL1 EIF2AK1 GSN TMEM237 YPEL2 PATZ1 PIF1 KIF23 B3GNT9 H1-2 CCNA2 CTTNBP2NL ARRB1 ZWILCH OSR2 RIBC2 ASB9 CDK5R1 ST6GALNAC1 DEPDC1B JUN ITGAM IFT70A SERPINA6 SKA1 MCF2L PDE7A SVBP CYB5B NEDD4L RAD21 CENPA SMTN GASK1B SHCBP1 CD74 HSPG2 DSE SRSF1 PROS1 SLC25A29 HPSE KIF11 EPC1 STIL PTGR3 CDC20 SRI NSD2 ATOH1 NCAPG BMF ARNT CNN3 ENAH FMO5 SLC37A4 TK1 TP53INP1 CENPI OAS3 PPFIBP2 SKA2 IQGAP3 TSPAN12 KAT2B TFDP2 FAAH ZWINT CARHSP1 GALNT4 CENPN NTAN1 GDA HNRNPD PLPP1 CTSV CDCA4 CCDC50 LGALS9 HSPB1 C2orf76 PRADC1 RNFT2 BIK DHFR EPG5 MCM6 ENY2 WASF1 ATF7IP2 POU2AF1 SNRNP25 ERBB2 COCH REG4 HNRNPA0 CABLES1 IDH2 ZNF273 CTXN1 SPC25 CENPC CCDC28B TGIF2 PIK3IP1 POLQ CCDC150 NEK6 INCENP CARMIL1 LSS GINS2 TSHZ1 WWP2 AIF1L ORC1 CDC45 TUBA1A KCNMB4 CDKN1C CDC7 KBTBD4 CENPE LFNG NUP160 TICRR FBXO5 BCAM ZNF512 VAV3 XRCC3 LOXL4 OTULINL EZR MEX3D FREM2 SPC24 PIGN PTGS2 CENPK CDCA3 FZD2 POLA1 ACAP3 IL13RA1 RPS20 TET2 ZCCHC10 VRK1 GNAS PIMREG TAPT1 H2AX PRPF38A FRYL SUV39H1 MND1 ECT2 KRT15 PBXIP1 ARHGAP11A CPAP NUDT1 TM7SF2 TIA1 RGS12 PCSK9 ADD1 MCM7 SSTR1 NCAPG2 SRGAP2C IL17RB CYB5R3 CCNB1 E2F1 PSMA2 AP3M1 PSRC1 KNSTRN OBSL1 PBX1 E2F7 FOXM1 H2AZ2 CHAF1A ELP5 MEGF6 NDC80 CCN2 DEPDC7 NEDD9 AURKB ATOH8 ZNF367 RHOB FIRRM LTAP1 POC1A DCLRE1B CCDC77 RDM1 GPSM2 PCLAF LIMK2 DNMT3A C4orf46 PDCL ZNF709 SP5 DKK1 MARCKS MCM3 SLC38A10 NDST1 TXNIP RHBDL2 EXO1 TRAPPC2L CEP112 BLM DAPK3 BORA CFTR VASH2 HOXC4 AK9 PPP2R3A PAQR8 CNP DDX19B CENPO TFDP1 RBM4B SYNCRIP TLR4 ZFYVE1 CDT1 VIL1 DSCC1 FOXA3 RERE UBE2C CKAP2 ATAD5 MLXIP JPT1 SLC44A1 IP6K2 TROAP MAGED1 RECQL4 TMEM107 USP6NL MCM5 CEP78 SKA3 C18orf54 CCNB2 BCL10 OIP5 CHEK1 HOXA10 DACH1 NRM CDH3 UTRN PELO SLC7A8 HOXA3 MELTF CENPL SESN1 WDR76 FOS TCN2 PELI1 CFAP184 GGH KLHL25 SPG7 SPAG5 TP73 GDF11 HYCC1 CBX5 CAV1 HBP1 PTBP2 UBE2T TRAK1 ANKH ZNF107 CLCC1 CAPN6 MBOAT2 RACGAP1 LCK WDR54 MCM4 PRIM2 PIK3R3 CRISPLD2 WDR6 CDK2 HAUS5 PRPF40A COX16 TIMELESS TNS2 RANGAP1 WDHD1 CDC6 GMNN SELENOP ZNF618 CNOT8 SORT1 LIG1 FANCA KIF2C RRM1 CCNG2 FGL1 TTYH3 ADAM28 HJURP DEPDC1 BUB1 PTGER4 MNS1 C1orf116 PLCB4 PLEKHG2 FXYD2 CCNE2 TP53INP2 TMT1A GEN1 APAF1 HMGCS1 DDAH2 USP11 RBM8A TRIM38 SRGAP2 CDC42EP3 NOX1 HNRNPR NUMA1 SUCNR1 HELLS PKN3 PPP4R3B KIF18B NUF2 AQP5 SAMTOR NTN4 PSMC3IP RBM4 CENPF CBFB KIF1B TMPO CRLS1 DLGAP5 SIRPA RABL3 PYCARD WDR5B ASXL1 NASP PHTF2 PLEKHA7 UBE3B CDC25A MVK CASP6 POLA2 MTF2 GPR153 NEIL3 ARHGAP19 ZBED1 TNFSF10 GLCCI1 NFYA CCN1 CENPW RAD1 IFI27 DIAPH3 TM9SF3 KIF18A KIF20B DONSON QPRT PLCG1 VAMP5 SPINK4 PLAAT4 BRCA1 EPHB3 SLC44A3 OAZ2 DYNC2I2 RRM2 HP1BP3 LGR5 CMTM3 SIVA1 VAMP1 SLC2A12 FBXO32 SLC38A11 MIS18BP1 CEP55 DSN1 DUSP6 FAM89B TMED4 TGFBI KIF14 FAABTP KIF20A BTG2 BCO1 ARL3 CXADR IGFBP2 ZNF608 HMMR MDC1 ENC1 TTR JUP RARRES1 LMNB1 GTSE1 CKAP2L POLE2 NCAPH PBK CDKN2C SMAD7 SELENBP1 MOSPD3 FANCD2 SUB1 BUB1B RAB11B ARHGAP5 HOPX GINS3 ANP32E MAP4K4 CXXC4 ASPM KIF15 LAPTM4B ARHGEF39 HMGB2 ZNF20 MCM10 ORC6 SACK1D PRC1 SAPCD2 MELK CBX1 SMAD9 CDKAL1 MIEF2 MDK CBX2 RAD51AP1 PHTF1 SIN3A MEX3B

Column: 6605515x2.xls-Downregulated-Gene_Symbol
Caption: Click here for additional data file
Genes (429): GCLM PIR SPRYD7 GGACT CHAC1 NFAT5 TFF1 TMEM171 KIAA0232 ANKRD10 MRPS25 ZNF277 RAPH1 SDCBP2 AGT MGST1 KLC2 PHLDA3 FRY TMEM116 PSAT1 MYRFL TOX2 ERN1 RILP SGTB TSLIG3A TMEM176A CEBPD CEBPB SEC24D PYGB PLEKHG1 SH3BP2 CDCA7 RHOQ ADCY7 CEBPA SQSTM1 PRSS12 TANC2 ECE2 ADAM8 CD55 HSPA9 IQCH ATP8B2 ABCG1 SH2B3 SLC4A5 CEACAM5 TMCC3 UNC5B ANXA1 SLC6A9 PTPRM RBM39 CTH TKT MAPRE3 LARP6 ELL2 DYRK4 MUC5AC CPEB4 FA2H CYP4V2 TACC2 OPLAH ZPR1 AHNAK2 NADK2 IMPACT ALDH3B1 CYP4F11 CALB2 SLC7A1 CHCHD10 TNFRSF21 NUPR1 TMEM37 OMA1 EPHX1 SLC33A1 WIPI1 FHL2 CARD9 SERPINA5 TSPAN7 LONP1 ACSL3 ESF1 GTPBP2 ASNS CDC42EP2 NPL CLIP4 TM4SF4 MLPH CBX4 MYLIP RTCA RABGGTB C9orf85 SLC1A4 HKDC1 ITPKA DHRS9 PLAUR CDRT4 ANKRD29 OSGIN1 SYTL1 LIF RDH10 RIOX2 CAPN5 ARRDC3 PYROXD1 SESN2 SLPI XPOT SLC30A1 ANK2 ECPAS ITPR1 SH3BP5 ASPH FAN1 PHGDH OSTM1 PDE4C MTHFD2 FAM241A TIMP4 HOXD8 CEP290 KYNU RSL1D1 GCNA CEACAM6 LONRF2 KRT20 AKR1C1 NDUFV3 CSTA UTP15 PLIN5 HEATR1 IARS1 EHBP1 SLC30A5 VAMP2 AARS1 PHKA1 RNASET2 FKBP11 SRXN1 GFPT1 SH3PXD2A FABP1 FICD CCPG1 PLCE1 SLC35D2 LETM2 RBPMS2 SLC38A6 TRIB3 LUM EIF3C BAIAP2L2 N4BP2L2 GPX2 CEACAM7 SRPRB GCNT3 VSIG1 SPSB2 SH3TC1 MKKS TSEN15 JDP2 SH2D2A BHLHE41 ZNF581 LURAP1L CLIP2 THRB MGLL FADS3 HSPA13 GCFC2 SEMA3B H2AC25 PLTP TMEM268 HPDL PIP5K1B FUT1 SLC25A37 S100A14 SHMT2 PRMT3 GFOD1 NEBL PTGR1 VEGFA ZMYM6 EREG SOX8 B3GNT7 ZC3H8 KCNE3 UPP1 POLR3G PEX11A RRP12 APOE IL18 AKR1B10 TGM2 MDM4 MESP1 CHST13 L3HYPDH NT5DC4 SSR3 VLDLR PLIN4 SULF2 PRSS1 SLC39A11 C6orf141 TUBE1 MTHFD1L CPNE7 PFKFB2 OGT ASS1 RNF135 ZNF449 TXNRD1 SLC7A5 MUC5B CYCS NUP58 AKNA PIP4P2 RPP40 MID1IP1 SLC38A4 LAMP3 NECTIN4 DNAJC10 GRB10 CCL20 XK LONRF1 STAT4 GPX8 ANO1 OSR1 SLC31A1 TCEA1 TMEM150A GCLC RILPL1 TIMM9 EPRS1 STEAP3 LYST ZNF239 PMAIP1 TTC7B MIA2 TBC1D20 EPB41L1 RBCK1 SLC22A15 TMEM182 ABCC3 KCNH2 CYP2B6 KLF15 SLC22A3 SLC16A14 PXDC1 IFRD1 KLHL29 PCOLCE2 G6PD CLGN FRA10AC1 CTSL MAFG USP36 PRSS3 DDIT4 SERPINA3 CPT1A BCAR3 CDKN2B PABPC1L LGALS3 LRRC31 EME2 GLI1 DNAJB9 ZDHHC14 SNTB1 PKIB FAM169A RNF187 GDF15 CLIP1 ME1 HERPUD1 DDIT3 CCNO SLFN5 ZNF467 THAP6 FIBCD1 FEM1C HAX1 NIBAN1 NUCB2 PIWIL4 QRSL1 APBB2 ATF4 PECR TRIM16 WDR72 TMEM267 ADAT2 RHBDL1 RNF125 COG5 PRSS2 COL16A1 CLN8 ST6GALNAC2 TMEM106B RGS16 ADPRM GJB6 NHSL1 NECAB3 GULP1 DPH5 FUT3 SPACA9 FBXO25 ZNF33B AKR1C2 PTEN TRMT13 RNF40 NABP1 FTH1 STEAP1 PPARA EEF1AKMT3 MMP28 KICS2 DUSP5 IL6R KCTD15 CORO2A RHBDD1 ABCC2 MOCOS ST6GALNAC3 KIF21B MAP1A PLAC8 CA12 MORN4 GAA HEATR5A ST6GALNAC4 AAK1 DESI1 NAMPT PLCD3 TSKU NR1H3 AKR1C3 RPS15A MAP2 MERTK WARS1 SLC7A11 RND3 MCTP1 DPH6 MLH3 GSTA4 UGDH FBXO28 LARP1B EIF4EBP1 CD58 JAG1 LCN2 NPAS2 SEL1L ARHGEF2 GCKR TBL1X CLDN1 CEBPG TMEM45B ARG2 GPD1 S100P SLC25A36 EEIG1 SLC16A4 TRAK2 AREG ENDOD1 PCK2 FAM86B1 SPIRE1 PLA2G12A UBR5

Column: 6605515a.nxml--Unnamed_1
Caption: a significance of P<0.05. The expression changes of the selected genes are summarised in **Table 2**  Taqman validation of 12 selected discriminatory genesABCA8TRPM6VWFIL8LCN2CXCL1COL4A1MCAMIL1RNCXCL2DUOX2SPP1
Genes (12): TRPM6 SPP1 IL1RN CXCL2 VWF CXCL1 DUOX2 ABCA8 COL4A1 CXCL8 LCN2 MCAM
